Paper: PMC9025271
Source: Rummagene, which extracts columns of genes from supplementary tables. Genes are given as human symbols even where the study used another organism, and not in the table's order.

Column: microorganisms-10-00710.nxml--Abbreviation
Caption: of the corneal scratching. Forty inflammation-associated markers were quantitated by antibody arrays (listed in **Table 2**)  Inflammation array proteinsBLCCD30L−FasLG-CSFGM-CSFIFN-gammaIL1-alphaIL1-betaIL2IL3IL4IL6IL9IL10IL12-p40/p70IL12-p70IL13IL17I-TACKCLIXMCP-1M-CSFMIGMIP-1-alphaMIP-1-gammaRANTESSDF-1TCA-3TECKTIMP-1TIMP-2TNF-alphasTNF RIsTNF RII
Genes (20): IL3, TNFSF8, IL17A, CXCL13, CXCL9, CXCL11, IL9, CCL25, CCL5, TNF, IFNG, IL2, IL10, IL4, TIMP1, CCL2, CCL3, IL13, CALCA, IL6
